Paper: PMC5520035
Gene lists read by software from the paper's tables and supplementary files (Rummagene). Names were converted to human gene symbols, whatever the organism studied; row order is not kept.

Column: ismej201747x1.docx-1-B_Cyanophages_1
Caption: Click here for additional data file
Genes (9): RBFOX2 RBM6 RBM11 RBM5 RBM4 RBM8A RBM12 RBM7 RBM10

Column: ismej201747x1.docx-3-Strain
Caption: Click here for additional data file
Genes (6): RBM10 RBM8A RBM7 RBFOX2 RBM11 RBM12

Column: ismej201747a.nxml--Phage
Caption: phages. Whole-genome sequencing revealed that they all had amino-acid changing mutations in two regions (**Table 2**)  Characteristics of P-SSP7 resistance-breaking mutants (RBMs)RBM1RBM2RBM3RBM4RBM5RBM6RBM7RBM8RBM9RBM10RBM11RBM12
Genes (10): RBM11 RBM7 RBM4 RBM10 RBM5 RBM12 RBM8A RBM6 RBM3 RBFOX2
